Paper: PMC11969561
Gene lists read by software from the paper's tables and supplementary files (Rummagene). Names were converted to human gene symbols, whatever the organism studied; row order is not kept.

Column: AMS-21-1-188721.nxml-Table_I-Gene_name
Genes (12): ALS2, CCDC66, FSD2, GNG2, GOLGA8A, KHDRBS2, PVALB, RBM3, RGS1, TAFA1, TNS1, ZDHHC23

Column: AMS-21-1-188721.nxml-Table_II-Gene_name
Genes (23): AKAP5, ALS2, CCDC66, CCT6B, CD200, ENPP5, FSD2, GNG2, GOLGA8A, IL33R, KHDRBS2, NEFM, NELL1, PVALB, RBM3, RGS1, SRRM2, SULT4A1, TAFA1, TASP1, TNS1, ZDHHC23, ZNF215
